Paper: PMC10756545 (part 1 of 5)
Gene lists read by software from the paper's tables and supplementary files (Rummagene). Names were converted to human gene symbols, whatever the organism studied; row order is not kept.

Column: pone.0296454.s002.xlsx-2_Korean_cohort-Gene_Symbol
Caption: **S1 Dataset**  List of genes.Survival genes based on modules from tumour samples, and normal and premalignant samples; List of genes in each module; HIR signature; Cell cycle genes.(XLSX)  Click here for additional data file
Genes (153): FANCB, ARMC1, DTL, FCN2, NCAPD2, CDC6, RPS23, MYBL2, KIF15, RPL5, FANCG, TROAP, KIFC1, FANCD2, HJURP, CENPA, CFP, CENPI, HSF1, HAO1, CIT, PRC1, SASS6, XRCC2, SUZ12, ZNF623, MTDH, SPC25, RPS18, TOPBP1, MKI67, CDCA8, STIL, TICRR, BMP10, CDCA2, NUDCD1, ANLN, KIF18A, CDK1, DLGAP5, GINS1, MTHFD1, SHARPIN, BUB1B, PLAC8, RPS11, RPL23, DSCC1, KIF23, RBL1, ESPL1, ECT2, NCAPH, RPL37A, KIF20A, TCF19, PTDSS1, UBE2C, TACC3, GDF2, STMN1, DBF4, UBE2T, SKA3, STAB2, TPX2, CENPF, FEN1, MSH2, CLEC1B, NUP155, CCNB2, CYP4A11, TUBG1, CDCA5, CCNB1, AZGP1, ERCC6L, TOP2A, NEK2, E2F1, FANCI, RPS14, SLC10A1, KNTC1, SERPINC1, SMC4, RPL27, EXO1, SKA1, MCM8, HHIP, RACGAP1, SLCO1B1, TTK, RRM2, SPATS2, CENPL, RPL32, DEPDC1, BIRC5, MCM3, CENPK, PTK2, RPS27A, LMNB1, INCENP, NUF2, RPL31, RAD21, NCAPG2, RPL23A, CLSPN, CENPE, PRR11, MCM4, SMC2, SLC27A2, RPL10A, CKAP2L, GYS2, CLEC4G, CRHBP, TMEM65, PLK1, KIF11, COLEC10, TAT, POLA1, BARD1, RAD54L, RFC4, PARPBP, BUB1, PUF60, FCN3, CENPH, CDC20, PLG, MELK, ATAD5, NDC80, POLA2, CYP4A22, ASF1B, CHEK1, MARCO, KIF2C, DNASE1L3, NCAPG, KIF18B, MCM2

Column: pone.0296454.s002.xlsx-3_Chinese_cohort-Gene_Symbol
Genes (133): ERBB3, CEBPD, RAB20, ITGB5, EPO, ANXA6, WWC1, HSP90AA1, TXN, ID3, NDST1, TMPO, DSG2, FOS, TSPAN4, B4GALT5, SERPINA1, PFKFB3, ITGB1, ACP5, HPS5, MORC4, BCL6, DDAH2, ASCC3, RNASEH2A, FLT1, DUSP6, CKS2, RALGDS, IL15RA, THBD, RGL1, EPS8L3, WDR13, HSD17B2, JUN, MVP, BIRC3, HLA-C, NRG1, MYC, IL1RN, GADD45B, IER3, AIF1, PLK2, HIVEP1, STOM, PPIB, MCL1, IL17RB, COL4A3, RBM3, APOC3, ODC1, VAMP5, KCNK1, ATP6AP1, NUCB2, SIAH2, PLSCR1, ARG2, DDX21, ZFP36, CASP4, HSP90B1, GDF15, SHC1, STAT1, HTRA1, CPD, GPX3, RANGAP1, TIPARP, PARP12, SIRPA, TAGLN2, OSGIN1, BLVRA, DAPK3, HGFAC, IFI35, PPRC1, ME1, GGT1, CLDN7, KRT23, DBH, CPVL, HS3ST3B1, CDC37L1, AKAP12, BCL2L1, PON2, LILRB1, NCKAP1L, EPHA2, KDELR3, CDC42EP1, ARMC6, IFITM2, PHLDA1, RBPMS, EGR2, BAG3, ADAM19, GABARAPL1, AVPR1A, SSR4, KLF15, HIF1A, CD59, DES, GABBR2, ALDOA, TP53I3, H6PD, CTSA, SDF2L1, PCNA, GNA13, CPT1A, SPINK1, AIP, SPRY2, RRAGD, GNB2, DUSP5, SOCS3, GRN, MYH4, KIAA0040

Column: pone.0296454.s002.xlsx-4_HIR_signature-Genes
Genes (222): IL33R, JUND, ZFP62, NCOA7, SERPINE1, ATF3, TENT5A, PGPEP1, OARD1, TMEM260, BTG3, KLF2, SOD2, EHD4, SLC20A1, CDKN1A, IL15RA, RGCC, PIM3, C15orf40, IL1RN, CBR4, ITPKC, SYNE3, BCL6, TJP2, GADD45B, MAFF, TNFAIP3, RIPK4, TNKS, NOLC1, TGIF1, PLEKHO2, CCL4, GNA13, DUSP6, SERTAD1, SNIP1, JUN, KRT18, PPP1R18, PPP1R15A, ARHGEF5, GIMAP8, ZFP36L2, MREG, WTAP, NR2F2, CCDC93, KDM6B, SINHCAF, HSPA1B, NAMPT, TRAF4, AGPAT3, VMP1, ZNF226, RASD1, GLIPR2, STK17A, MYADM, MYC, IGIP, NHSL1, PTPRF, USP36, PLK2, ARL4C, ELF3, PTPRJ, ZKSCAN1, ZFP36, SOCS1, GRAMD4, TEF, PIM1, PTPN1, RGS2, TM4SF1, TGFB3, TIA1, CBX1, ADAMTS1, SRGN, RND1, MAP3K14, RTP3, MIDEAS, DHODH, FOSL1, ZBTB44, PRUNE1, ZBED8, ALB, SPIDR, CDC42EP1, MPHOSPH9, PRXL2C, SPRY2, MCL1, CREM, CSNK1D, TSC22D1, PHLDA1, DDX21, ADO, RPL37A, B4GALT5, ZNF658, RLIM, EIF4A1, LRRC37A2, WWC1, BHLHE40, JOSD1, F11, MAP1LC3B, H3-3A, CASP4, ZNF260, THBS1, ARID5B, UBE4B, CDK6, RMDN2, TIPARP, PLK3, TRMT1L, ZC3H12A, DCUN1D1, ZBTB21, PHAF1, PNRC1, ZNF410, BCL3, PURA, CCL20, IRF1, ERCC4, CYP4A11, SLC40A1, SENP5, HIF1AN, TNFRSF1A, PELI1, SPSB1, G0S2, ZNF84, NIP7, RIPK2, SAXO6, CDC37L1, TSC22D2, EMP1, ZNF573, ODC1, JUNB, SGK1, GPR183, RALGDS, TENT5C, FCN1, TBC1D13, FPR1, BAG3, BIRC3, CCNL1, FAM168A, SERPINB8, ICAM1, JMJD6, C14orf132, NUFIP2, IDH1, LDLR, COQ10B, MAP2K3, AKAP12, FOSL2, NOP58, EPHA2, MAPRE1, ARL5B, PLAUR, YRDC, NOCT, VCAN, SLC2A14, MAP1LC3B2, DDI2, C2orf68, IER3, ETS2, MS4A6A, DUSP5, F11R, NXT1, SDC4, C5AR1, KLF15, TNFRSF10D, PHLDA2, SERPINB1, SOCS3, PPRC1, SERPINB9, B3GNT5, CEBPD, MXD1, S100A10, TNFRSF12A, WEE1, ZBTB43, CMTM4, SGMS2, SLC2A3, ADM, CSRNP1, MAFK, KLHDC10, PRKAB2

Column: pone.0296454.s002.xlsx-5_Tumour_modules-T1
Genes (136): SOCS2, DNASE1L3, RASD1, TDO2, FCN2, DTX1, MPP1, HPGD, HAMP, RAB32, FNDC4, LIMK2, LPL, MBOAT1, ERBB2, SCNN1A, SUSD3, CD14, KCNJ5, FOXO1, MT1M, RNF152, SYT12, SAA2-SAA4, DNAJB1, PLAC8, DACT2, CCDC141, MT1A, ART4, BMP10, SEZ6L2, CFI, HSD17B2, MT1H, SIAE, MBL2, NEBL, GTF3C6, OAT, OIT3, LRCOL1, SPIC, CYP3A7, EPHB6, NIN, FCN3, DHRS7, MATN2, GOLGA8A, MT1F, LURAP1L, CTSO, IL32, CXCL2, SLC1A1, ID2, CLEC1B, APOLD1, MARCO, PPT1, TIPARP, SAA2, COMMD8, PLLP, IL15RA, CTSD, SESN3, COLEC12, HHIP, MT1X, ETS2, CD5L, TRIM15, TACC1, NAMPT, HGFAC, CLEC4M, STC1, TIMD4, LEAP2, NNMT, GPX1, COLEC10, STAB2, SLC25A47, BCO2, PAG1, PDE7B, CD302, THSD4, MT1E, PRKD1, GPX2, SOD2, SERPINA3, SERPINA1, SLC38A1, ICA1, CLEC4G, NRG1, MT2A, SAA1, LILRB5, MT1G, HORMAD1, CRHBP, CHST9, ANKRD55, CETP, PPP1R3C, APOA1, BCL3, TTN, SH3RF1, INPP1, TGFBR3, NAT8, MPC1, RNF125, TBC1D4, NFKBIA, IL1R2, C9, STEAP3, ABCC3, HKDC1, TMTC1, SLC38A2, IL7, GDF2, AMOTL1, LDHA, CFP, CDKN1A, C1QTNF7

Column: pone.0296454.s002.xlsx-5_Tumour_modules-T2
Genes (651): SLC1A2, KLF15, NDRG2, SLC28A1, CASP9, TTR, CYP4F2, SPRYD4, DEPDC7, ABCB4, ALDH7A1, UGT2B15, TRPM8, GOT1, KHK, CBS, C4B, TRO, AFM, APOC3, ITIH3, CES2, TIGD2, SEC16B, AMBP, NUDT8, F13B, TUBE1, RTP3, ETFB, TMPRSS6, CYP2J2, CFB, ACOX1, IFNLR1, PPP2R1B, CFHR5, AOX1, C2, PLG, TCP10L, GLYAT, BHMT, UGT2B10, SDS, HSD17B6, DHODH, ELL2, NUGGC, C5, FMO5, GPX3, EPB41L4B, SLC2A2, SERPINA6, SERPINA7, AR, FOLH1, C1RL, ADK, ADHFE1, BAAT, FLVCR2, C8A, ANKRD37, PGRMC1, CDO1, MSRB1, ACSM2B, DECR1, OLFM2, DHTKD1, AGXT2, ADH1A, CYP4A11, ZG16, HIGD1A, C1R, SDSL, AVPR1A, MFSD2A, PGLYRP2, FGL1, SYT7, SLC22A7, DCPS, MFAP3L, ABCC6, CRYL1, F12, QDPR, RDH16, HDAC6, GPLD1, FNDC5, GRHPR, F2, ST3GAL1, MCC, TTC36, DPYS, APOF, PPP1R3B, MICU3, C8B, EHHADH, SAT1, GSTA1, TSTD1, RHCG, SEC14L2, ENTPD5, CYP2C19, REEP6, GADD45B, C3, PANK1, ASGR1, CYP3A5, TTPA, APMAP, GHR, GYS2, DBH, PDE3B, ABHD6, APOC1, ACSM3, PECR, PLGLB1, RORC, TGDS, ACOT12, CBR1, SMIM14, UPB1, OGDHL, PROC, SLC25A30, MST1, ACMSD, HPN, UGT2B4, GAS2, C4A, CLDN14, APCS, CREB3L3, ANO1, ALB, MPPED1, RETSAT, EVA1A, FETUB, RBP7, RAB17, ZNF385B, NR4A2, KNG1, GPT2, PHYHD1, ALDH2, GLS2, CCDC177, AVPI1, GMNC, CRYM, DNAJA1, CGA, FAH, CGNL1, DUSP1, TMEM245, NNT, LGSN, ZFAND5, ACO1, TM6SF2, ANGPTL3, IGFBP1, NR1I3, SORBS2, POGLUT1, ADH1B, RCL1, GOT2, PDK4, APOM, C1S, STARD10, ADH6, GDF7, SLC25A42, MYRIP, SLC10A1, CYP4F11, KLF9, APBA1, ENPP1, SLC16A2, SRD5A2, HGD, CYP2C18, LECT2, CPEB3, SLC5A6, BTNL9, GLYATL1, CREG1, CYP4V2, ADH4, CUX2, ANXA10, CHI3L1, ANGPTL4, EPHX1, HSD17B8, FAM149A, PAH, SLC17A1, ABCC9, RGN, HSD17B4, ASPDH, HPX, HSD17B13, PPP1R3G, INHBC, ARPP21, CYP8B1, AADAC, ITIH4, ACADS, ABLIM3, SLC51A, FH, CYB5A, CAAP1, GADD45A, SLC13A5, UGT2B7, AASS, ANXA6, ARID3C, GRAMD4, ABCA6, MTTP, EPHX2, ALPL, PRAMEF10, ST3GAL6, CYP2A6, ACKR2, CLU, PROS1, POR, GNE, ABHD2, UGT3A1, ITIH2, PHYH, UPP2, IGSF23, MPDZ, ACSM1, MYOM1, ASS1, HMGCS2, SLC6A1, SLCO1B1, GCDH, SLC25A25, AGL, XDH, ABCA8, CYP4F3, UROC1, FMO4, BHMT2, HRG, SLC38A4, PCK2, ORM1, ARRDC4, ECHDC3, ABCA9, PRDX6, ALDH1L1, CYP3A43, GPR37, AADAT, N4BP2L1, ACY3, SLC2A12, SLCO2B1, LRG1, CFHR4, F9, AKR1D1, MLIP, TOB1, UGT1A4, TTC39C, SIAH2, SHBG, FCAMR, FMO3, KMO, CYP2D6, SELENBP1, ACAA1, SLC41A2, LRRC3, SRD5A1, APOB, ETNK2, PRODH2, CFHR3, ABCG8, HYAL1, PEMT, RHOB, SERPINF1, LBP, CYP1A2, LCAT, ADI1, MAP3K5, ARG1, SLC46A3, APOE, PROZ, MOGAT1, SPACA7, AKR1C4, ENPEP, ABCG5, CDA, PAIP2B, TSHR, ZBTB16, RORA, BDH1, KCNJ8, P4HA1, DUSP16, PPARGC1A, CYP27A1, CADM1, GPD1, LRRC2, LEPR, C8G, C9orf72, GDA, ACADL, CDC14B, ASL, FAXDC2, SERPING1, RBP4, PRKAG2, FGA, SLC39A14, FGB, ETFDH, CYP4X1, ERRFI1, PSD3, UGP2, SULT1B1, CES4A, ACSM2A, SLC7A9, UQCRQ, SLC17A2, SAR1B, WNK3, LDHD, SERPIND1, TMOD1, IRS2, SALL1, HOMER2, LPA, ALDH8A1, TENM1, SLC47A1, BLVRB, PRG4, SARDH, TDRD15, GLTPD2, HAL, HLF, CYP3A4, ABHD14B, ACOT1, CYP2A7, GCH1, FGGY, TMT1B, ADRA1A, CEBPB, DIO1, IYD, ACADM, TRIM55, GRAMD1C, CYP2C8, ENPP7, SULT1A2, RBP5, HAO1, GLT1D1, FOXP3, F11, TMEM176B, PRAP1, SLC23A2, SLC19A2, ACAT1, HPR, MASP1, GSTM1, SS18L1, CYP2C9, CES1, CYP11A1, UBXN10, LPIN2, DSG1, AMDHD1, AGXT, OTC, PCBD1, SYBU, TFPI, SUCLG2, DDT, GREM2, CAT, PFKFB1, CP, H6PD, DUSP10, PXMP2, CHAC1, AKR7A3, HADH, MAOB, CTH, PON1, GJB2, ITIH1, TBX15, SULT1A1, RGMB, TFR2, FBP1, ST6GAL1, CA5A, DCXR, ALAD, ALDH6A1, PALM3, SLC2A9, SLC22A1, RND1, GNMT, ECHS1, F7, NR1I2, HAO2, PCK1, KLKB1, PLIN5, AIG1, MTHFS, FST, ZC3H13, SORL1, TAT, CFH, FUOM, CFL2, GLYCTK, GSTA2, GABARAPL1, IGFALS, SLC25A15, GCKR, ANG, CPN2, GBP7, C4BPB, TPRG1, ADH1C, SERPINF2, BKGD, DAO, DGCR6, EXPH5, RHOU, GC, PCSK6, SERPINA11, FABP1, SLC7A2, ABCA10, GAMT, C1orf53, KLHL15, FTCD, PLGLB2, ARG2, HNMT, PBLD, SULT2A1, FAAH2, SERPINA4, SPP2, DMRTA1, TMEM82, ASPG, TST, ACOT2, ACSL1, ADAMTS17, AZGP1, TF, APOH, SLC25A18, IRS1, USP2, LONP2, SERPINC1, TMEM176A, PIPOX, CA14, OASL, GK, POLB, OAF, PIK3C2G, SORD, KCNB1, IDO2, TMT1A, SCP2, SIK2, TMEM123, HORMAD2, TTC38, ACADVL, SOD1, PLA2G12B, CMBL, TM4SF5, HOGA1, CRYAA, AQP8, SH3BP4, AHSG, PEX11A, GCGR, SHMT1, IL1RN, NFIL3, IGFBP2, THRSP, INSIG1, ALAS1, IL6R, CFHR1, ABAT, AQP9, HAGH, ESR1, PDE4DIP, JMY, SERPINA10, ASGR2, ACAA2, ORM2, GADD45G, SDC1, HAAO, CYP39A1, GFRA1, CDHR5, F10, APOA2, CYP4A22, SAA4, GPT, ACSM5, SLC22A25, SLC27A5, CHCHD10, ETNPPL, VTN, ANKS4B, SIK1, PLCG2, ECI1, HPD, CPB2, DMGDH, CPT1A, APOA5, MAT1A, SPTBN2, GBE1, SMOC1, ALDOB, SLCO1A2, SPATA6L, C4BPA, FGG, DISP1, PC, PRODH, PZP, MASP2, CCL16, ACADSB, PON3, SLC38A3, TSKU, CYP1A1, PYGL, ABCB11, HP, CYP2B6, CPS1, HSD11B1, SLC27A2, SLC6A12, DNAJB9, KLF11, ACOX2, C6, TMEM220, KDM8, MTHFD1, ALDH5A1, CNDP1, PEBP1, CFHR2, NUDT7

Column: pone.0296454.s002.xlsx-5_Tumour_modules-T3
Genes (132): RPL31, RPL34, RPL23, ODC1, RPL29, RPL10, AK4, PLS3, NPM3, ZNF614, RPSA, SMIM20, RPL14, RPS3A, RPL27, TIMM8B, XBP1, RPS13, FTL, RPS27, RPL26, RPL27A, SSR4, RPL37A, ITM2B, FBL, EIF3L, EEF1A1, HINT1, RPS18, TPT1, RPL8, ROMO1, NPM1, RPL7, NCMAP, PTEN, FLNC, COXFA4, MAGEH1, ACTL8, RPS20, RCN1, RPL28, IHH, COMMD6, RPL4, RPS28, RPL35A, RPL10A, RPL13, RPS23, CCNG1, RPLP0, RPL7A, SLC16A12, TCEAL1, HSD17B11, RPL5, EEF1B2, AHR, GGH, IMPDH2, DNAJC12, SEC11C, PPA1, RPL22L1, RPS27A, RPL21, RPS24, TSPAN6, COX7C, RPS14, RPL18A, RPL35, RPS12, RPL17, RPL23A, UBA52, TOMM7, RPS15, RPL15, RPL37, BPIFB2, SNRPD2, RPL32, EBPL, RPS3, DDX21, RPS11, MYCN, RPS15A, RPL38, RPS16, RPS8, VKORC1, RPS19, PRDX4, RPL11, RPL18, RPS25, RPL12, RPL39, RPS7, MRPL15, TMA7, RPL9, RPS26, POLR2L, SLC40A1, MRAP2, RPLP2, RPS29, ZBTB33, RBM3, RPL41, LIN7A, RPL22, RPL13A, DNPH1, EIF3E, RPL30, RPL36, NAP1L1, RPS4X, CPA6, RELN, RPS2, ISOC2, RPS21, RPS6, RPS5

Column: pone.0296454.s002.xlsx-5_Tumour_modules-T4
Genes (1330): PTH1R, GFPT2, SPIRE1, CPA3, ENC1, BMAL2, ITGA9, PDCD1LG2, C6orf141, IFI44L, MYLK, ADAM28, PCDH1, SLIT2, PYCARD, ITPR3, S1PR3, ANXA2, LEF1, TPM2, CSRNP1, MAFF, KCNA3, CLSTN2, PTPRB, CRISPLD2, IRAK3, PRF1, SPRY4, SLC4A3, IGFBP7, SLAMF6, RHOQ, ANXA1, HABP2, MAFB, TP53, LAMC3, TNXB, NPC2, KCNJ16, DMD, PREX1, EZR, TSPAN12, SELPLG, FCGR2A, ASAH1, FAS, COL4A4, RFTN1, ADAM9, GPNMB, BHLHE40, NR4A3, NTM, LGR6, ADAMTS4, STAT1, DSE, GREM1, MXRA8, SYTL5, MXRA5, NES, GPRC5B, S1PR1, GXYLT2, MZB1, HLA-DRB5, SPP1, ARL6IP5, EVL, JUNB, AHNAK, AXL, PLD1, GALNT18, NALCN, RCN3, SLC1A5, ITGAL, PNP, F2RL1, ZDBF2, SLC44A4, LYVE1, AEBP1, TMSB4X, CHST3, IGFBP6, NABP1, RND3, ZNF518B, TNFAIP3, CCR2, ZDHHC2, MAP1A, RB1, SFRP1, IQGAP1, FES, ADRA1B, DOCK2, PTGS1, GUCY1A2, INPP5D, BICC1, SLFN11, GSTM3, CREB5, SRGN, CCR5, IKZF1, SLC4A7, ADAMTS12, STMN3, RNF180, AKT3, C1QTNF1, SERTAD1, CCDC80, SEMA3C, COTL1, TMEM47, PKD2, KRT7, THBS1, C1orf116, SLC3A1, KLF5, GAS7, UPP1, RAPGEF5, RAB31, MEF2C, DOCK11, CSF1, SOX6, PI15, WLS, MDFIC, BATF, MCAM, CEBPD, ETS1, HGF, NAT2, BMP5, TBC1D1, CD74, MMP2, COMT, GAS6, APP, PRKG1, UBE2E2, CATSPERB, DUOXA2, EMP3, MYCT1, JAG1, KCTD15, GJC1, CCND2, PLAT, COL1A2, KDELR3, SPOCK2, GNB4, CLEC2B, SEMA6D, CYS1, FCN1, PRNP, PLEKHA4, RRAS, EFEMP2, LAMC2, SAMD9L, CHST4, GLT8D2, RPS6KA2, ITM2A, PAMR1, ADAMTS10, SGCB, PTGDS, CLIC4, IFITM2, CD59, LTBP1, FRMD6, TESC, P2RY10, RAMP3, NGFR, FGFR1, FAP, COLEC11, RGS2, TGFBR1, ANK3, PTGIS, ISYNA1, TINAGL1, SPNS2, TYROBP, CD79A, CASP4, SRPX, PTK7, TFF2, SIGIRR, GPC1, ARMCX1, IFI16, PARP15, PLXDC2, STK39, BGN, VMP1, PLEKHA2, COL5A2, SMOC2, LXN, CAPG, FNDC1, SKAP1, AHNAK2, CD1C, DOCK8, NRP2, FILIP1, FAM171A1, P2RY13, SSBP2, ACTA2, SETBP1, IRF1, LOXL4, UST, ITGA4, EEF2, DHX32, SYTL2, VEPH1, TGFBR2, TLR5, CPVL, SNAI1, CLEC2D, HBA2, PCDH18, SUSD1, ESRP1, ADAMDEC1, ATP10D, RARRES1, COL4A1, CELF2, EMCN, FUT4, ANTXR1, IGFBP4, STEAP4, LAPTM5, FBN1, PMEPA1, PRDM1, EDA2R, ZNF334, GOLGA7B, FHL1, TUBA1A, BST1, RGL1, CARD6, FCGR3A, GOLM1, GPR171, SLC34A2, ALLC, PODXL, CLEC14A, LAD1, SFRP5, PTPN22, ADAMTS9, KCTD12, IL33, ITM2C, TSPAN15, APOL3, CNTN3, TMEM156, MFAP4, ATP1B3, LTB, EMILIN1, RAB25, INMT, SIGLEC1, CD44, B2M, HMCN1, C7, KDR, DUOX2, ECSCR, CRIM1, ZNF354C, ADAP2, GNAS, SPARCL1, CPXM2, SERPINB1, FMO2, BIRC3, APOBEC3C, IFNGR2, LCK, KLRB1, DPEP1, EFEMP1, TM4SF1, GAS1, GBP3, ITGA7, STAB1, VEGFB, CRYAB, RBMS3, EBF1, FLNA, BTG2, BACE2, GNG11, DPYSL3, LGALS3, EVA1C, ECM1, TNS1, PTPRS, S100A9, OAZ1, FGFR2, GIMAP8, KCNS3, RTL1, BAG3, CASP1, S100A4, LY6E, ANGPTL2, TNFRSF21, ETHE1, PROM1, GIMAP7, PDGFD, PYHIN1, SUSD2, ARHGDIB, AOC3, CD8A, KRT8, HLA-DPA1, RAB38, GPM6A, GIMAP6, PKHD1, GJA5, PIWIL4, GIMAP2, SLC39A10, RNASE1, PLAUR, OSMR, CHSY1, HAVCR2, GABRP, TWSG1, CST3, F3, MS4A4E, TIMP2, HLA-DRB1, TGFBI, CXCL6, TLR4, DEFB1, ANGPTL1, IFNGR1, GRK5, GIMAP4, IFIT2, LPAR1, TUSC3, MYO1D, EPHA2, C1orf162, GPR174, THBS2, FCGR2B, SH3BGRL, S100A6, SLC45A4, COL16A1, ATF3, WIPF1, VCAM1, TRPV2, CCL21, DNAH5, RASGRP3, RGS1, MCTP1, DEF6, FCER1A, LGALS2, IL4R, TSPO, CD1D, PIM2, LSP1, ABI3BP, MDFI, PIP4K2A, ID4, ZSWIM6, HEG1, MAP1B, PTPRC, CXCR6, APOD, ITGB2, PHACTR2, OSBPL1A, INHBA, ADAMTS5, EPHA3, DDR1, FUT6, HBB, PDGFRA, LCP2, DSEL, SH3YL1, SLC1A3, MRAS, FGL2, TIMP1, DLL4, FOLR2, CCBE1, CCL24, ADAMTS1, TMEM154, CTBP2, TNFRSF11B, TGFB1, TNFAIP8, LPAR6, WNT4, FPR3, NRG3, ITGA3, EHD2, PLBD1, LRRC32, OLFML3, CHPF, IL18R1, CD69, MAP3K8, PLAGL1, C5AR1, PHLDB1, SASH3, AMOTL2, CCL5, SOCS3, C1orf198, MEGF6, KCNK5, RCAN2, SERPINB9, SPATA18, FCGR3B, SAMD5, RBPMS, CYFIP2, SLIT3, AQP3, JUND, TNFSF13B, VGLL3, CD81, IER3, PLK2, BNIP3L, OXCT1, RNF144B, SEMA5A, WASF3, MS4A6A, MNDA, ITGAM, RPP25, HK1, IGSF6, TMSB10, MYO7B, DUSP5, VWA1, IGF1, FOSL2, PDGFC, OMD, VSIG2, FPR1, TMEM51, PDP1, HES1, PLEK, CCL19, CSPG4, CORO1A, SDC3, FUT8, PLA2G2A, FNDC9, RNASE6, PRSS8, OLFML1, LMOD1, SPINT1, MYO1E, APLNR, CHD3, CD96, IFITM1, MMP14, PDE4B, THEMIS, MSRB3, GGT1, KBTBD11, PROCR, CD3D, FZD1, HIF1A, AOAH, CTSE, ARHGEF3, PIM3, GALNT15, HLA-DMA, CD34, PARP8, SEMA3E, COL3A1, FCGR1A, CD3E, NFKBIZ, CCDC71L, PLP2, GBP5, VCL, RASSF9, TIMP3, SLC5A1, RGS10, IL33R, C3AR1, TRAM2, TES, MACC1, MYO5A, LGALS3BP, CEACAM6, CXCL10, TSC22D1, RFTN2, SEL1L3, NPNT, ACKR3, FBLN1, LIPH, SPRY2, MAPRE2, SYNE2, CTSS, MXRA7, ARL14, FILIP1L, S100A13, MEDAG, DPP7, AQP1, RBMS2, CCND1, PIK3CG, GBP4, PMP22, METTL24, CCDC102B, TNFAIP2, CLEC11A, MYO10, MARVELD1, GPD1L, MS4A4A, NCF2, FGD5, RGS16, SLFN12L, HSPG2, DZIP1, MUC1, STOM, CD84, FSTL3, MAP7D3, MMP1, STK17B, TMEM45A, CDHR2, SERPINE2, ARL4C, ITPRIP, FHL5, EIF4E3, ABRACL, LTBP4, LMCD1, MOGAT2, ARHGAP25, PDLIM3, CSF1R, FAR1, PARVA, SPRED1, SYT13, CXCR4, GABRB3, COL12A1, IGLL5, MPEG1, CAPN2, TBC1D9, FMOD, MGAT5, PTX3, CDH11, BTG1, ZNF880, HTRA1, CST7, DBN1, SIRPA, RASA3, INPP4B, GYPC, MYADM, GZMH, ADD3, FAT4, ID1, MGP, PRKX, TRIM22, PLN, FABP5, CD163L1, PAPPA, LIFR, EPSTI1, CD93, CLIC6, F13A1, PCOLCE, PLK3, FOSB, SELE, WFDC2, PDLIM1, PDE1A, SLC7A1, BCL2, MFNG, ITGA2, HSPA6, IL10RA, CDH19, PIGR, ULK2, TTC39B, NDN, MOXD1, MSC, ARRDC2, CDCP1, MARCKS, UNC5CL, OR2I1, NFATC2, TGFB2, ZFPM2, LHFPL2, ENDOD1, FSTL1, CD248, EPB41L3, KLF4, PRICKLE2, UGCG, ANGPT1, TRANK1, TANC1, TXNIP, FYN, PRRX1, SLFN12, AKR1E2, PIK3IP1, ADAMTSL2, PLCXD3, FHL2, CDKN1C, RASSF2, ARPC1B, AMIGO2, BIN2, IKZF3, UCP2, ARHGAP15, CLEC12A, MYH11, ITGB4, LCP1, A2M, DACT1, ITGB8, PSMB10, SPI1, RSPO3, KYNU, CAPN8, KLF7, CCL18, QSOX1, MGLL, TREH, PLVAP, RBMS1, KLF6, BCAT1, TUBB6, GPX8, NAALADL2, FBLN2, SYK, LIPA, TAGLN, DAB2, SNCG, MYOF, LAMA4, PCDH17, ACTG2, SCTR, GPR34, STC2, FIBIN, PTPRM, TRAT1, CLEC10A, CHRDL1, MSR1, ARNT2, EMB, CDC50B, SPINT2, RAB8B, C1QA, SGK1, LYN, HEYL, TC2N, ITGB6, PAPLN, ICAM1, TMCC3, SLFN5, CYBB, CERCAM, GRAMD1B, MYLIP, ARAP2, HTRA3, NCKAP1L, SLC12A2, SCRN1, MFGE8, GMFG, FERMT3, POSTN, LAIR1, CRP, MAST4, PIM1, MUC6, ADM, MRC2, CMKLR1, CCL4, TNFRSF1B, PERP, NPY1R, CXCL14, LOX, TREM2, FRZB, SYNPO, CNN2, CH25H, ALOX5AP, SPARC, DDIT4, EGR1, RBP1, RIN2, STS, TPST1, RCAN1, TNFSF8, FGF19, DNALI1, HCLS1, RASSF5, EGFL7, CD38, LIMA1, GSN, SACK1B, TSC22D3, PRCP, ABR, VTCN1, CFTR, GLIPR2, STAT4, COL6A2, PPP1R16B, MVP, COX7A1, QPCT, TACSTD2, AKNA, PRKCQ, SLCO3A1, DYNC2H1, GPRIN3, VNN1, SSTR2, SLC15A1, SELL, OLFM4, FMNL2, IFI27L2, RGS7BP, MRGPRF, ASPN, CXCL11, ABCG1, CIITA, ST14, PACS1, HCST, NEDD9, CAV1, NUAK1, CLIC2, GEM, ITGBL1, SCD5, SLC9A9, C11orf96, MPZL2, EEIG2, THBD, CTSK, EDN1, COL6A3, PCDH9, NPDC1, IFT57, PHLDA3, SYNPO2, PDGFRB, TMEM252, PRELP, SPON1, SULF2, LYZ, MMP7, GSPT2, FBLN5, CYTIP, DLC1, JUN, PDLIM7, IRF8, MPZL3, TCF4, CD4, SLC28A3, DDR2, VSIG4, KRT23, MAN1C1, EMP1, GSTP1, STMN2, TGM2, ODF2L, OLFML2B, GPC4, LAX1, PTGS2, PDE3A, ARHGEF17, CCL2, TFF1, HSPB8, FCGRT, RAB20, DCDC2, MTHFD2, MAML2, GZMK, SAMD9, CTSC, WWC1, RUNX1, LAMB2, COL14A1, ITK, ARID5B, TAGAP, FCER1G, ELK3, S100A11, NLGN4Y, TMEM100, KCNE4, CXCL1, NCEH1, RASGEF1B, AIF1, SCN7A, SIM1, IL18RAP, BDKRB2, ZMAT3, GLS, BASP1, OLR1, GJA4, NOTCH3, GPR137B, CD52, FLRT2, NTS, SFRP2, DUSP6, IGF1R, NRP1, RPS27L, SH2D1A, KCNJ15, DRAM1, TAX1BP3, GCNT1, CYP1B1, F8, HSPA2, AKAP7, ZNF662, CLEC7A, CITED2, GPR65, C1QB, FKBP10, PFKFB3, EDNRA, SMAD9, SULF1, LTBP2, SERPINE1, CYBRD1, TLR2, FABP4, HLA-DQB1, DPT, PLA2G4A, SYTL3, PDPN, SLFN13, COL6A1, TLR1, YBX3, PLA2G5, DOCK10, DENND2D, UBD, LY96, MICAL1, SVEP1, DOCK1, BDH2, F2R, CNN1, PPP1R15A, PTN, ACP5, SFRP4, CXCL9, DLL1, PLSCR1, ELN, ZEB2, TM6SF1, FAM229B, SATB1, CTHRC1, PLSCR4, KRT19, ITGAX, MCL1, SERPINB8, HMOX1, LOXL1, ARHGEF6, VWA5A, PRSS23, IL2RG, CILP, TIAM1, TNFRSF12A, PAM, SCARA5, MCTP2, ARSJ, LRRK2, PTGER4, GGT5, PXDN, LGALS1, COL5A1, DDB2, UCHL1, ZFP36, PIK3AP1, CCDC68, LAP3, DPYSL2, NLRP1, LAMA2, SLAMF7, DCN, OGFRL1, SRPX2, COMP, RGCC, SGCD, CMTM3, ALOX5, SLC44A2, CACNA2D1, NCALD, EDIL3, GPRC5A, CALCRL, GZMA, IL1R1, ISLR, UBE2L6, GLIPR1, FHL3, CD226, DEFA3, COL10A1, COL4A3, IL18, CRISP3, ENG, TMEM204, TCN1, ZC3H12A, SLC25A24, SEMA3D, PBX1, HAS2, FDCSP, ACTN1, KRT18, CD163, MSN, RASSF8, CPED1, PDGFB, ANXA3, MYH10, KLF10, PHLDA1, TFPI2, GALNT3, ARMCX2, MYL9, ADAM19, LIMCH1, CHST11, GPC6, NCOA7, FGF7, THEMIS2, TLR3, OGN, KLHL3, SPSB1, AKR1B1, ALKBH3, ITGA11, MBNL2, PALLD, PDCD4, MMP19, ANK2, CLIP4, BEX4, ANXA4, TMC4, NID2, IL7R, COL1A1, GPR183, ANKRD1, TNC, CCR1, MAN1A1, PCDHGC3, GNG12, RGS5, HLA-DOA, DES, VCAN, GLIS3, SERPINH1, CD86, CCDC146, NEURL1B, ACTG1, IL1RAP, COL8A1, PLA2G7, MRC1, ST8SIA4, CD209, RGS4, SLCO2A1, LBH, EPB41L2, FAM13A, FOS, CD9, AKAP12, SLC25A36, PLTP, LY86, LARP6, MMRN1, TMEM119, FAM110C, SPRY1, LDHB, ALDH1A3, LYPD6B, CHST15, VMO1, RERG, CXCL12, NPR3, ZNF69, KIAA0040, CAPN6, LIF, CD48, IGFBP5, ST6GAL2, JAK3, WWTR1, DKK3, CPXM1, PTPN13, S100A8, NBEA, CD300A, PODN, KLF2, PARM1, CLEC3B, CRYBG3, NTRK2, PNRC1, HLA-DQA1, ANXA5, C5orf46, S100A12, COL15A1, DUSP2, BHLHE41, CHRDL2, LCN2, FAM180A, TGFA, NKG7, LOXL2, EDNRB, THY1, ID3, LAMB1, RARB, SELP, TRPS1, TGFB3, VIM, NCF4, GATA6, SORBS1, PLEKHO2, SLA, ARHGAP24, TPM4, C1QC, TIPE3, COL4A2, PLEKHG2, ADAMTS2, HCK, FXYD5, ITGAV, NR4A1, VNN2, HLA-DRA, PLA2R1, KIT, AFAP1L1, LST1, BCL2A1, TNNC1, RCSD1, CDC42EP3, CLDN10, SLC16A7, VWF, MYC, CD2, SFXN3, PLAU, CCDC3, CITED4, HLA-DPB1, GALNT12, NAV3, CD151, PPP1R18, TPM1, NPTXR, C12orf57, CARD16, CLMP, HBEGF, PELI2, ARRDC3, NR2F1, RNF145, SDCBP2, TMEM54, EFHD1, CDH6, EFNB2, TMC5, MS4A7, CYBA, ATP13A4, HEPH, HLA-DMB, PFKP, NTN4, IL6, SAMSN1, GJA1, NOSTRIN, ZFP36L2, SUCNR1, TEK, ITPRIPL2, PLAC9, OBSL1, FGF14, ANTXR2, NR2F2, RHOJ, HLA-DQA2, NFASC, CD53, LUM, COL11A1, PDE4D, CLDN11, TFF3, SLC2A3, SLC6A6, MATN3, CXCL16, FCGBP, IGFBP3, ANKRD18A

Column: pone.0296454.s002.xlsx-5_Tumour_modules-T5
Genes (152): FAM43A, ACSS3, CST1, CABYR, TRIB2, HABP4, HTR1D, SLC16A1, MERTK, MME, ATOX1, SLC7A11, RNF43, SLC16A11, TMEM150C, BMP4, GCAT, NPL, VSTM4, ABCC2, SLC38A11, C1QTNF3, FRMD3, CXADR, ASPSCR1, MAFG, SULT1E1, NAGS, SLC13A3, MINPP1, NEDD4, ANKRD29, TMED6, COBLL1, AMACR, USP54, SNCAIP, REG3A, SLC25A27, RGSL1, EPHB2, PARVB, ARHGEF28, DSP, DPP4, RHBG, ATP6V0E2, TBX3, CPLX2, EML6, DNAJC15, LGR5, PARD3B, ZNF648, C9orf152, DHRS2, APCDD1, SLC22A11, NKD1, SSTR1, BAIAP2, ABCG2, CYB5B, HEPACAM, ACSL6, DAAM1, ACSL5, LYPLAL1, RBM24, TTC9, FAM169A, FOXQ1, BOK, HSDL1, BIK, SMYD2, LPCAT2, KCNU1, ITGA6, AMER1, DKK4, EIF4EBP2, FGF2, SLC7A6, ZNRF3, ADRA2C, ZBTB38, AXIN2, MYBPH, BCL6, RIPPLY1, SULT4A1, RHOBTB1, FAM8A1, ODAM, HHIPL2, GPAM, GLUL, ZNF563, SNTG1, LAMA3, IQCH, KANK1, GLUD1, NEK3, LAMP3, CLDN2, SLC30A2, PCSK1, TEC, FAM3B, PREB, RASL10B, FBXO32, INSIG2, TNFRSF19, ALDH3A2, CNTNAP2, PROK1, USP35, CPPED1, HEXA, RNF217, THSD1, SP5, PLIN1, SH3GL3, CAP2, RANBP3L, GRPR, CD36, CTNNA2, HS6ST1, STARD13, SLC45A2, FBXO31, ADRB2, ALDH3A1, MRPS18B, SLC6A2, ITPR2, NOTUM, PRR5L, DAAM2, CDK6, AFMID, NADK2, MYH7B, SYT15, ABHD1, ZNF503, PAGE4

Column: pone.0296454.s002.xlsx-5_Tumour_modules-T6
Genes (184): PPP4R4, SHANK2, GAA, DAPK2, ARRB1, LRRC28, NFIX, TAS2R43, MUC13, PPP6R2, SRRM2, MNS1, PAGE5, COBL, NMRAL1, CEACAM16, TAS2R19, DPM3, NFIB, PLXNB1, ATP7B, VWCE, TRABD2A, NFE2L1, ABCA2, NBPF10, ALKBH7, MDM2, NOXA1, PHPT1, LRRC20, AGMAT, RBFOX2, MAP1LC3A, GLDC, PER2, PLA1A, MPV17L, ALS2CL, C1orf210, RTP4, DVL1, AMOT, SAT2, PDC, CAPZA3, COL26A1, LUC7L, ROBO1, VASH2, PLEKHG6, TSPAN13, FRMPD1, ACTR3C, HIGD1C, PROSER2, TAS2R46, SESN2, RNF207, APOL5, SLC35B4, SBF1, FN3K, AGTRAP, TRIM66, ZNF483, GJB1, SHANK3, ZNF577, MPST, SLC2A6, PDK1, EEPD1, PLA2G4C, TAS2R31, GABRE, PNPLA2, HCN3, ZNF91, PGCKA1, MOCS1, GDPD4, EFCAB13, FANCC, TSR3, SLC6A16, FBXO17, NDUFB7, NOL3, PHGDH, TAS2R13, MAP3K14, TRMT11, C2CD4A, GPR180, MKNK2, TPCN1, EPS8L2, ERAP2, CDK10, DTNA, NRSN1, CHDH, SLAMF9, BAIAP2L2, LDLRAD1, DEFB108B, FBXW5, NINL, TAS2R4, MRPL41, L3MBTL4, CAPN12, ZDHHC14, RUFY3, GPR18, MYH14, ERMARD, GCNT4, GRN, SCN9A, NPM2, AGPAT2, HSD17B3, GRB14, GSDMB, PKLR, TAS2R5, SUMO4, SLC38A10, TACC2, ATRNL1, GYG2, CCDC170, BAD, LLGL2, SCN8A, SVIL, TRIM38, SCAND1, BCL2L10, FBXO44, ZNF841, MTMR11, EID3, ENOSF1, PLCZ1, ZFHX4, ZFP14, EEIG1, TAS2R3, PADI3, TRIM35, ARL6IP1, SLC35G1, SLC12A7, KANK2, TNP1, CNKSR3, NME3, FRRS1L, ALOX15B, ANKRD30BL, SNRNP70, THBS3, SCUBE1, PRSS48, FAM20C, SLC16A13, WDR59, AGAP6, AGBL2, CCNL2, MRPL12, CEACAM19, NR1D1, IDH2, IGSF9, SERINC2, SEMA4G, LRSAM1, CSAD, NSMF, CHP2

Column: pone.0296454.s002.xlsx-5_Tumour_modules-T7
Genes (549): PYGB, NAV2, PCDHB14, NEURL3, PLEKHB1, SLC16A4, ATF5, DNAJC22, ZNF141, USP18, ZNF813, STAP2, ZNF761, KIFC3, SH3PXD2B, FUT2, PDE9A, BTN3A2, NSUN7, FLRT3, TBC1D32, KCNT2, XCL2, ZNF808, PGM2, HERC5, MMP12, MEIS2, SLC44A3, TJP3, MYH9, ACTN4, SHROOM3, INF2, CTSH, RAB11FIP1, FGFR3, ASAP1, GRAMD1A, ANKRD36, DIP2C, ATOH8, PI3, MIDN, CLRN3, CAMK1D, TICAM1, PTPRD, BCAS1, PLXND1, TRIB1, SRGAP1, TNFRSF10D, A4GNT, HLA-E, ZNF496, CCDC69, ST7, CKB, ZNF431, COPZ2, TAGLN2, WNT5A, KDM5D, SLC6A19, CRMP1, SYT9, AFAP1, S100A14, GMDS, DKK1, TYMP, ANKRD22, IFFO2, CBLC, RGS9, GDF15, MACROD2, JUP, LRP12, COXFA4L3, MPRIP, COL27A1, CCNJ, EPS8L3, ASNS, MYO1C, PSMB9, PPDPF, ZHX2, DENND4A, TTYH3, ELF3, LRP10, CA9, RASEF, NFAT5, ZC3HAV1L, UGT2A3, FOXA3, ABCA1, LYPD6, MBOAT4, DAB2IP, HIP1R, PKDCC, ZNF736, ABCC1, PKM, CMPK2, ZNF14, PDGFA, AGRN, SDR42E1, GLDN, NCK2, KCTD17, KIAA1549, LGALS4, C3orf52, GNA12, RPS4Y1, PAPSS2, SREBF1, SGPP2, EPCAM, TMPRSS3, PDE7A, PSMB8, SOX4, FABP3, MAPK13, RIGI, MMP13, ANKRD10, ACE2, MUC5B, SOX9, MISP, SLC30A4, MT1B, ZYX, CLIP2, IL36R, EVC2, IFI44, RAB11FIP5, CPE, GSTO2, UTY, MUC20, ZNF611, NPAS2, PELI1, ATP9A, ANXA13, ALDH18A1, BMF, SRC, AFP, MICALL2, LAMA5, LDLR, LSR, ZNF83, FARP1, SUSD4, EID1, MYO15B, BAMBI, PRR15L, DLK1, CACNA1H, ARHGAP18, TGIF1, PLXNA2, CERS6, MMP11, ROBO2, WDR72, CLDN4, MX1, CDH17, APOL4, SYNM, BIN1, CSTA, EGLN3, NOTCH1, KRTCAP3, ZNF266, STEAP1, XAF1, APBB1IP, DMTN, B3GNT3, SLC9D1, ZNF117, MARCKSL1, FBLIM1, FNDC3B, BTN3A3, IKBKE, DGKH, PYROXD2, BCAM, KCNAB2, ZNF43, TP53INP1, LPCAT1, PNMA1, USH1C, SLC45A3, STARD3NL, EPO, CARD10, VOPP1, SLC35C1, IFI6, ZNF292, PHIP, RAP1GAP, GP2, B4GALT5, MXD1, FKBP9, DLEU7, TEAD2, FGD6, TPD52L1, TIAM2, PEG3, CDC42EP1, PTPRU, DNMT3A, SEMA4B, NBEAL2, ZNF506, RASSF7, PTPN14, GBP2, ARAP1, SULT1C4, VASP, TULP4, SPHK1, AHI1, FREM2, HYDIN, CDK18, UTRN, WEE1, TSPAN8, SIPA1L2, CXCL5, ZNF701, FKBP8, HLA-A, FIGN, IDO1, ANKRD65, RNF144A, OSBPL3, CPM, PDZK1IP1, ARHGEF16, FRMD4A, RALGDS, ISG15, ZNF568, COX8A, CTDSPL, CSNK1E, EIF1AY, LMNA, CHD7, GRID1, PLXNA3, SLC2A1, AGTR1, ABCB1, PTPRQ, BCHE, CD276, IMPDH1, NLRC5, MYO7A, NOP10, OR2A7, CELSR1, BST2, RERGL, SLC22A15, HLA-B, GPCPD1, PKN1, BSG, C5AR2, OAS1, DIO2, EVC, CHRD, PLEKHH2, ZNF468, RASL11A, SOBP, NEK10, TAP1, SAMD12, CAPN13, MMP9, OAS3, ZNF493, SORCS2, CREB3L2, TMEM45B, PPP1R9A, TOP6BL, DYDC2, ENPP3, ATP2B4, PIEZO1, CDK19, NCR3LG1, TRAF5, SYNJ2, PCDHB13, ZNF253, DMBT1, PTP4A3, NPC1L1, CLSTN1, GNRHR, TCIRG1, TGIF2, ZFY, MEX3A, SLAIN1, APOL6, CBX6, STEAP2, TRPV4, GAL3ST1, MUC3A, NDRG1, MYEF2, NDUFC2, NHERF2, G6PD, VASN, COL5A3, ZNF608, SPOCK1, RALYL, SLC4A4, KCND3, ALPI, RAB34, HS6ST2, MMP3, TRIM50, IGF2, SHC2, SLC6A8, TYRO3, GBP1, SNRPN, ATN1, SLC1A7, NT5E, ZNF816, DDX3Y, ZNF320, TRIP10, MYRFL, TRIM47, HERC6, TMEM92, CA2, MEST, MFSD6, ACSS1, EFHD2, CA12, POF1B, TMEM63A, KIF12, CACNA1D, COXFA4L2, NCOR2, SGIP1, GULP1, DZIP1L, PCDHGB1, FRY, ANKRD36B, MPP3, ZNF28, PNCK, SNAI2, POU2AF3, SLC75A1, SKIL, ZMYND8, STXBP5, AFF3, RSAD2, HSPA4L, C5orf63, TSHZ2, PCSK5, SH3PXD2A, TP53I3, PPP1R14B, HLA-F, CTNND2, DDX60, PCDHGA4, USP9Y, PLIN3, ZNF708, ZNF528, UNC5B, COX7A2, AGR2, WNK2, TBL1Y, BTN3A1, ARHGEF5, EHF, FXYD2, ZNF160, ITPKC, G0S2, GMPR, ANKRD36C, MTHFD1L, HLA-C, CNN3, CYTL1, ARHGEF2, HILPDA, DIXDC1, THSD7A, NMB, ACSL4, ZNF844, ZNF626, HK2, RPS6KA1, PLXNB2, ALDOA, SMAD5, SEMA6A, LAMB3, CDS1, ZNF532, NUAK2, HNF1B, PCDHB5, GLIS2, NINJ2, HOOK2, BLNK, NREP, SMPDL3A, PCDHGB2, CYP26A1, HELZ2, PAK3, RCAN3, IFIT1, SBNO2, ZNF737, SIRAL2, GUCA2A, ZNF486, DTX4, PHOSPHO2, SERHL2, RNF24, IFIT3, PPARD, SLC51B, DHX58, CYP26B1, TRNP1, PTK6, INHBE, NET1, MYRF, GRB7, SLC7A5, SNAP25, TMPRSS15, FKBP14, TMEM181, CIMAP1B, FAM117B, PLCL2, CLDN1, CAPZA2, ARID3A, APOL1, EXT1, TMED3, RGL3, VSIG1, DNM1, FRAS1, PHF10, STX3, NUDT4, KCNK1, OCIAD2, TTC8, PAQR8, ZNF124, ERV3-1, IFITM3, MOB3B, BMP2, IFI27, ZNF66, STK24, PLEC, WSB1, PKIB, PTPRG, RAB3D, MYO6, ZNF600, CA13, LRRC1, RANGAP1, NCS1, CCL20, ZNF888, RNF19A, EFNA5, DMKN, OAS2, TRIM21, PLEK2, ACVR1, PER1, ZNF331, OCA2, VAT1L
